Paper: PMC9682178
Gene lists read by software from the paper's tables and supplementary files (Rummagene). Names were converted to human gene symbols, whatever the organism studied; row order is not kept.

Column: DataSheet1.PDF-2-Gene_name
Caption: Click here for additional data file
Genes (61): ACOD1, ALDH1L1, AQP12B, ARSF, ATP1A3, ATP2B3, BFSP2, BRS3, C8A, CALN1, CAMP, CARTPT, CCL19, CD79A, COL9A3, CR2, CSAG1, CSRP3, CUX2, DEFB1, DNTT, ETNPPL, FBP2, FCER2, FCRL1, FGF21, GPRC6A, HCN2, HHATL, IGLL1, IGLL5, IL37, ISL2, KCNA2, KLK1, KLK15, KRT85, LGALS13, LHX2, MT3, MZB1, NPY4R, NUPR1, NWD2, NXNL1, OR2I1, PAX5, PIP, PVALB, SERPINA3, SERPINA9, SFTPC, SH3GL2, SLC22A24, SLC6A17, SMR3B, TCL1A, TERT, TNFRSF17, TRIM50, UBD

Column: DataSheet1.PDF-3-CHGB
Caption: Click here for additional data file
Genes (67): ACSL6, ADIPOQ, AICDA, ALPP, AMPD1, APOC3, ASTL, B3GNT6, C14orf180, C16orf82, C4orf51, CACNA1E, CACNG6, CGA, CXCL11, CYP2W1, DMRTB1, ENTPD2, ERICH3, ESR1, FCRLA, FDCSP, FGF4, FGFBP1, FREM3, GAP43, GDF6, GLP1R, GMNC, GRM4, GSDMC, GSX2, HS3ST4, KLK6, KRT4, KRT71, LAMP5, LCE2C, LCN10, LCN15, LCN6, LGALS14, LIX1, MC5R, MEGF11, MYRF, NEB, NETO1, NPY, PRAMEF17, PRLHR, PRMT8, PRRT4, RALYL, RBFOX1, RTP5, SHISA6, SLC30A3, SLCO1B3-SLCO1B7, SRRM4, SYNPR, TBX5, TGM4, TRHR, TRPC5, VGF, ZNF648

Column: DataSheet1.PDF-4-INMT
Caption: Click here for additional data file
Genes (8): ELFN2, GLRA1, NKAIN3, NYAP2, RSPO1, SPAG11A, SPAG11B, TAGLN3
